Gene lists read by software from the paper's tables and supplementary files (Rummagene). Names were converted to human gene symbols, whatever the organism studied; row order is not kept.

Genes (9): BECN1 CCZ1B EXOC2 MBTPS2 PIK3R4 RAB7A UVRAG VAC14 VPS16
Column: media-4.xlsx-Huh7_5_1_KO_-_sgRNAs_primers-sgRNA_sequences
Caption: an Illumina NextSeq 500 using a custom sequencing primer. Primers sequences are listed in **Supplementary Table 4**  Table 4: DNA oligo sequences used in this study

Genes (11): ACE2 ARF5 EXOC2 EXOC6 EXOC8 MBTPS1 MBTPS2 PIKFYVE SCAP TMEM106B VAC14
Column: media-4.xlsx-A549-ACE2_KO_-_sgRNAs_primers-sgRNA_sequences
Caption: an Illumina NextSeq 500 using a custom sequencing primer. Primers sequences are listed in **Supplementary Table 4**  Table 4: DNA oligo sequences used in this study

Genes (282): A2ML1 ABHD2 ACE2 ACOT6 ACOX2 ACTBL2 AMBRA1 ANGPTL1 ANPEP AP1M2 ARFGEF1 ARHGAP33 ARL8B ARNT ASB4 ATP11B B3GALT1 B3GALT6 B3GAT3 B4GALT5 B4GALT7 BAAT BAZ1A BBS12 BECN1 BEND4 BLOC1S5 BMPR1A BTNL8 C1S C1orf21 C5 C9orf43 CARD10 CBL CCT6B CCZ1 CCZ1B CD44 CDSN CDX2 CERS2 CHD6 CLDN7 CLIC2 CLINT1 CNGA4 CNOT1 COG2 COG3 COG4 COG5 COG6 COG8 COL6A2 COPG2 COPZ1 COTL1 CRB3 CRIP1 CRYBB1 CSNK2A1 CTNNA2 CTNNB1 CTSA CTSL DNAJC1 DUSP21 DYRK1A EGR1 ELF3 ELK3 ENAM ENSA ENTPD4 ENY2 EXOC2 EXT1 EXT2 EXTL3 EYA3 FAM8A1 FER FLVCR1 FOXB1 FRK FXYD4 GAK GALNT7 GANAB GCNT2 GDI2 GLCE GLUD1 GNA12 GNAI2 GNAT3 GNG11 GNG2 GNG8 GPC3 GPC6 GPHRA GPHRB GSK3B GSPT2 H3-5 HIVEP2 HPS3 HSPB3 HSPB8 IAPP IKBKG ING4 ITGA3 ITIH4 JAG1 JMJD7-PLA2G4B JRKL KAT6A KCND1 KCNN3 KCTD16 KDM6A KEAP1 KRT79 KSR1 LAMC2 LDLR LETMD1 LRCH2 LRRN2 M6PR MAB21L3 MAN2A1 MAP1LC3A MAP2K4 MBTPS1 MBTPS2 MCCC2 MECP2 MED23 MEIG1 MGAT1 MIMS2 MMP1 MTFP1 MUC7 MYOCD NAGPA NBAS NCK1 NCOR1 NDST1 NMU NOVA2 NPC1 NRARP NRIP1 NTSR2 OMG OPRM1 P2RY1 P2RY14 PADI2 PCBP1 PCDHA12 PCDHB6 PCDHGA6 PCDHGB1 PCDHGC3 PCDHGC5 PDE4C PDIA4 PER1 PHKA2 PIAS1 PIAS4 PIGP PIK3C3 PIK3R4 PIP5K1B PITPNB PKN1 PLA2G12A PPARA PPP2R2A PPP5C PRG4 RAB14 RAB2A RAB33B RAB7A RAB8B RASA2 RBMY1F RBMY1J RGP1 RHOA RLF RPS6KA3 RRAGB RRBP1 RREB1 RUFY1 RUFY2 SAP30 SAR1A SCAP SERF2 SETBP1 SH3GL2 SIRT6 SLC1A6 SLC24A3 SLC29A4 SLC32A1 SLC35B2 SLC39A9 SLC5A5 SLC9A1 SMAD9 SOX17 SPAG16 SPG21 SPNS1 SPRED2 SREBF2 SRXN1 STX1A STX6 SYN3 SYNGR3 SYNJ1 TAB3 TACR3 TANGO2 TAS2R41 TCEAL2 TCF7L2 TECRL TESC TET1 TEX14 TFF3 THAP7 TIAM1 TMEM106B TMEM41B TOLLIP TOM1 TRIM29 TRPC1 TTC19 UGDH UGP2 UGT2A2 UNC50 USE1 UVRAG VAC14 VMP1 VPS11 VPS16 VPS18 VPS26A VPS33A VPS39 WDR81 WDR91 WNT11 XYLT2 YES1 YWHAH ZDHHC17 ZFP36L2 ZNF227 ZNF354A ZNF439 ZNF592 ZNF608 ZNF837
Column: media-3.xlsx-Network_Cluster_Membership-Genes
Caption: as important for coronavirus infection in our previous analysis (Fig. 2c, Extended Data Fig. **3**)  Table 3: Network propagation results

Paper: PMC7523113
